Source: Rummagene, which extracts columns of genes from supplementary tables. Genes are given as human symbols even where the study used another organism, and not in the table's order.

Genes (131): ANKRD27, NUMBL, SYN1, ACOT8, CYTH2, ARHGEF9, MINK1, DMWD, PGAP3, NMT1, ESCO1, TOM1L2, POLR1G, SNAP29, HAS3, UNC119, MEIOB, LIPG, C17orf75, OCRL, REPS2, RCCD1, CLTC, LCTL, SAMD14, GSKIP, NIPSNAP1, PPIP5K1, LOC102724200, CPNE7, MYO5B, SLC30A4, RAB26, RBFOX3, GABPB1, MPP2, NAGPA, BEAN1, ZNF267, SMIM17, BEX5, BCR, RTN4R, ARMCX2, RHOT1, TGFBR3L, STRN4, DDX28, TIMM8A, NOTUM, POLR2E, GARIN5A, SYP, SEPTIN5, CDK16, PTPRM, CITED1, AP1S2, ACACA, SEH1L, NEDD4L, FAHD1, ZNF180, PDE4C, CHAF1B, TCEA2, PBX4, KLHL1, RYR1, ARNT2, RTBDN, PLPPR3, CORO7, CHODL, KLHL34, NYNRIN, ELK1, HS3ST3B1, LMTK3, BFSP1, CHRNA4, TMC2, TMSB4Y, ANGPTL6, FASTKD5, UBL4A, ARL2BP, CRTC1, PACSIN2, BEX1, AP3D1, CACNG8, SYNGR3, RNF152, PJA1, TLE5, PI4KA, CERK, DOC2A, ST8SIA3, GPRASP2, ZNF213, NKRF, NUDT11, SPRY3, NBR1, MBD1, UTY, RANGRF, ZNF382, SPTBN4, PTRH2, YPEL1, TERF2, LPIN2, C14orf132, ZNF441, HSFX1, SLC5A3, MATK, EFNB3, TUBG1, ENTPD6, SLC39A6, SLC35E4, GDI1, DGCR6, FGF13, PDK2, PDYN, RRAD
Column: elife-70779-fig8-data2.xlsx-Raw_enrichment_results-Unnamed_1560
Caption: of the adjusted p-value of each term. See also Figure 8—source data 1 and **Figure 8—source data 2**  Enrichment results of the genes in the consensus module (colored ‘turquoise’)

Genes (132): C17orf107, PYGB, SIM2, NEDD4L, VRK1, NOB1, TLCD3B, MOCOS, SEPTIN6, PTRH2, TMSB4Y, CA4, DGCR2, HEXIM1, RHBDL3, CACNA1F, LTBP4, MED16, DACH1, ARL4D, ALG1, PTCHD1, TDRD12, FKRP, MEIOB, SCARF2, KDM5D, ZNF263, CMTM1, TANGO2, ZFY, RAC3, STK35, AMER1, OPRL1, NCAM2, OSBP2, NTHL1, ZNF14, SPATA2L, NOVA2, CKMT1B, AAGAB, FOSB, TTLL12, RBBP9, LMTK3, BEX5, CBARP, VPS35, STXBP6, CASKIN1, G6PD, DMXL2, SLC35D4, ZNF69, GNA11, ZNF835, ESRP2, USP11, TBC1D22A, CEMIP, FDX2, ARMCX1, LZTS3, NHS, MTCL1, MBOAT7, NF2, LDOC1, DNAJA3, PRC1, VPREB3, GRP, CAPN12, UTP14A, ZNF829, CTXN2, TUBG2, CHD3, PABPC1L2B, CIAPIN1, NDEL1, SYNGR3, TADA2A, LSM12, MBD1, HOMER3, LOC102724594, SNAPC2, SLC7A4, BEX1, MAMLD1, DCC, CHTF8, TNFRSF11A, ZNF286A, CDK5R1, PPP1R9B, MYO5B, RBBP7, LINGO3, GINS1, NOP56, RNMT, GID4, TOMM40, PIGS, SERPIND1, CBX8, EGLN2, ZNF630, ZSWIM3, CHAF1B, ASPDH, SKA1, GDE1, GSKIP, ZFR2, MAST1, GPRASP3, KCNQ2, DLG3, SAMD14, SSBP4, TCEAL1, MAGED1, SULT2B1, AKAIN1, PSMD3, PPM1F, CES3
Column: elife-70779-fig8-data2.xlsx-Raw_enrichment_results-Unnamed_1561
Caption: of the adjusted p-value of each term. See also Figure 8—source data 1 and **Figure 8—source data 2**  Enrichment results of the genes in the consensus module (colored ‘turquoise’)

Genes (129): CELF5, LRRC4B, STRC, RTN2, LOC102724200, C15orf61, APP, MPPED1, BBC3, CCR10, NOVA1, FAAP24, CA4, ZNF41, SEC23B, LANCL3, R3HDM4, ATCAY, FAM156A, PABPC1L2A, GRP, MYH10, ZNF48, TMC2, PLA2G15, HNRNPL, ASIC2, DDRGK1, ZNF875, APPBP2, FARSA, METTL22, CDIP1, RAI2, EPB41L3, BEX1, NTHL1, PDE4A, CTXN1, SUGP2, MBD2, NANP, ZNF280B, TLNRD1, PNMA8C, TTC19, NUMBL, CKMT1A, TMPRSS9, TAFA5, PORCN, PTPRA, KCNAB3, ORC6, ALDOC, APC2, UTP4, GEMIN7, DRG2, PI4KA, HEXIM2, CAMTA2, EXOSC6, DBP, CYP2A6, DUT, FTSJ1, CTSA, MZT1, PPP1R3F, PPP1R9B, DCC, VPS33B, RNF113A, THUMPD1, CDH7, TMEM191C, MBD1, PEG3, CABP7, TMSB15A, IKBKG, INPP5J, LENG9, RBM11, HLCS, RTN4R, ARMCX2, SYNGR3, CES4A, C17orf75, TIGD7, ZNF519, SNAP29, MLST8, LYSMD2, G6PC3, DUSP3, CLTCL1, BCL11B, AR, TCEAL1, CBX4, MAGEC3, EEF1A2, VRK1, XYLT2, ARHGAP36, CMTM4, POLR2C, MSL1, TNFRSF11A, FHOD3, RMC1, SIM2, ZNF93, SLC2A11, RALBP1, DUS1L, ELL, ZNF878, DUSP14, SPHK2, NSDHL, FANCA, REPS2, PKD1, MCTS2, CITED1
Column: elife-70779-fig8-data2.xlsx-Raw_enrichment_results-Unnamed_1562
Caption: of the adjusted p-value of each term. See also Figure 8—source data 1 and **Figure 8—source data 2**  Enrichment results of the genes in the consensus module (colored ‘turquoise’)

Genes (132): DNAAF9, PJA1, CCDC157, CKMT1A, PNMA8B, KLF5, PORCN, MBD2, SHANK1, ALOX12B, XYLT2, FZR1, FUT1, SYN1, BCL11B, ZNF682, P2RX6, TMX3, MPP3, CA7, SLC24A3, STK26, MCTS2, CELF4, TCEAL1, ADAMTS5, CYP46A1, MOV10L1, UBE2L3, DCC, DOK4, EPN3, COPS2, ZNF335, CHIC1, BCAS3, RHOXF1, CNTNAP1, GNRH2, GNG7, RINL, PKD1, CDKN2D, C1GALT1C1, ARMC6, SGSH, RAB26, TMSB4Y, FGD1, NMRK2, ZNF689, ALKBH5, STARD5, ZNF569, STMN3, SPIRE2, FLOT2, RAB27B, PLK5, LDAF1, RCVRN, PGP, DYRK1A, ZNF74, CENPV, ESCO1, LOC102724594, NLRP2, SERPIND1, VAPA, EGLN2, REX1BD, ELAVL1, RAPGEFL1, AARS1, NRIP1, DKC1, RAB9B, SV2B, SLITRK4, OPA3, TMEM200C, DBP, TMOD2, KISS1R, WDR13, NIP7, TPX2, SLC9A5, BEX5, PTPRA, NETO2, ZNF749, ZCCHC18, XK, BLOC1S3, NAP1L2, NTHL1, ZFP3, FASN, DHPS, OR2C1, SCML2, TTC3, MGRN1, FMNL1, TBC1D3L, TMEM132E, USP27X, ABAT, SEPTIN5, HDAC5, GPI, MAP2K5, PNPLA3, WDR7, CABIN1, EIF4ENIF1, SLC7A6, CALR, PNMA3, WDR76, MEIS3, ZCCHC2, APPBP2, GNAZ, RNF152, PSMD11, CYP2A7, ARMCX5, COCH, ANKRD29
Column: elife-70779-fig8-data2.xlsx-Raw_enrichment_results-Unnamed_1563
Caption: of the adjusted p-value of each term. See also Figure 8—source data 1 and **Figure 8—source data 2**  Enrichment results of the genes in the consensus module (colored ‘turquoise’)

Genes (129): ALOXE3, RNPS1, ELK1, TBC1D25, NLGN4Y, YPEL1, HEMK2, NUP88, B9D2, DYNLT3, DOK6, UPB1, DMWD, RMC1, WDR76, ZNF287, SCARF2, METTL2A, BRCC3, HS6ST2, TULP2, TERF2, GP6, SLC26A11, WDR7, LEO1, EEF2, XKR7, CHIC1, BCR, SLC7A4, MFSD12, RRAD, PDCD2L, MARK4, NALF2, REXO1, AVP, C1GALT1C1, EML1, ZNF549, RAB26, RBM11, CRYM, CSNK1D, ZNF626, PKD1, RLIM, SAMM50, ZCCHC18, TMSB15A, TMEM59L, SLC25A42, TCF25, LRRC36, KATNB1, CASKIN1, THOP1, FUT1, PHKB, USP25, TM9SF4, POLR2E, MPP2, HROB, DYRK1A, RAB27B, EPOP, SLC8A2, ST8SIA2, RIT2, NAPG, KLK5, VAC14, SKOR1, FBXW9, MAGEH1, SNAP29, TRIM69, AFF2, CRHR1, ST8SIA3, CDH22, RAD23A, CDK5R1, CALM3, ATP1A3, ZNF830, RNF215, TTC39C, CDKL5, UBOX5, UCHL3, ZFP92, BECN1, ADAMTS10, TMX3, CLCN5, CDC6, GPRASP2, PRR14L, BCAS3, MIEF2, PTPRM, KCNJ6, DNAJC5, GLYR1, ATRN, CYP46A1, STRN3, CACNA1G, XIAP, GNB1L, PANX2, DHRS13, GALK2, INSM1, TNFRSF11A, CARM1, PCSK1N, ZNF174, LRFN1, RADX, TMEM186, CFAP119, MEX3B, MPP1, GAS7, PRMT7
Column: elife-70779-fig8-data2.xlsx-Raw_enrichment_results-Unnamed_1564
Caption: of the adjusted p-value of each term. See also Figure 8—source data 1 and **Figure 8—source data 2**  Enrichment results of the genes in the consensus module (colored ‘turquoise’)

Genes (129): TRIM69, MAPK1, KIF3B, CASKIN1, GPC3, ZNF554, EML1, GRIA3, TNPO2, KCNJ6, DRICH1, RTTN, ZCCHC2, KLF16, KRT222, TMLHE, KLK10, IGSF5, ATP2B3, CALB2, YIPF2, FAM174B, ST8SIA3, ZNF181, SLC16A2, SEC14L4, NCAM2, MC1R, DENND6B, KLHL22, BEX1, FBXL19, CD226, USP51, PLD6, LMO7, SMPD3, TLK2, PDHA1, RADX, LSM12, NACC1, SLC35A2, ARMCX5, ZNF597, DEPDC5, P2RX6, ENDOV, TIMM50, CABYR, BRCC3, EFL1, NAPB, ASIC2, AP4S1, SORD, DCAF12L2, HES7, KLHL26, HSD11B2, NOB1, GNAL, ABCA3, SEZ6, ZIK1, NEDD4L, MAPK6, LZTS3, SIPA1L3, METTL22, TP53RK, PTGES3L, METTL2A, FASTKD5, PMM2, LHB, RAB12, DACT3, TMEM191C, CBARP, NRIP1, ERCC2, RTL10, ATP1A3, ZNF714, SPPL2C, SYTL5, EVL, EEF2K, CES3, NEXMIF, ANKRD29, MLST8, ZNF317, LONP2, NHSL2, ADISSP, CORO2B, CCT8, KDM5D, USB1, GRIK5, PIP4K2B, RAD51D, DHDH, TCEA2, DNMT3B, ARK2N, RDH13, RNF128, FOXK2, NCAN, DTWD1, TVP23B, PIP5K1C, RPAIN, ZBTB7A, GRIPAP1, ASB16, NUDT10, CA10, MYPOP, RAB26, SGSM1, KPTN, SHISAL1, IDS, ZNF630, SCO1
Column: elife-70779-fig8-data2.xlsx-Raw_enrichment_results-Unnamed_1565
Caption: of the adjusted p-value of each term. See also Figure 8—source data 1 and **Figure 8—source data 2**  Enrichment results of the genes in the consensus module (colored ‘turquoise’)

Genes (127): NLE1, SLC35E4, GIT1, SH3KBP1, MAPK8IP2, APP, TSC22D3, NEDD4L, HPRT1, SELENOV, SPINT2, USP7, TUBB3, TSPAN7, DEGS2, HAPLN4, ZNF574, GRIK5, XIAP, PPP1R12C, CSNK1G2, ZFP90, LOC102724200, CHMP1B, PHLPP2, POLR1G, MAGIX, KRT23, SLC27A2, LZTS3, NOVA2, CCNF, VAT1, EVL, GRP, RLIM, TBC1D8B, ZNF521, MMP15, VAMP2, RAB9B, CPEB1, ATP6V0D1, PITPNM3, NUDT11, SULF2, AKAP6, SACK1G, ZNF675, TIAM1, GSS, POLR3E, TOM1L1, IER2, PIM2, CDC25B, SPIN3, SPRY3, RTL6, CBLN2, SLC7A4, LRRC37A, RSPH14, CRTC1, TMUB2, LARGE1, G6PC3, SMARCA1, USP25, BCL2L10, IFT38, RALBP1, NAPA, MAMLD1, TJP3, EFNA2, ZDHHC15, APMAP, TANC2, GRK3, ADPRM, ZNF556, RAD23A, IGLON5, PI4KA, DMKN, NPTX1, FTSJ1, RTL5, TIMM29, TTC39C, LRRC28, DDRGK1, DNMT3B, LIN7B, SLC9A5, LASP1, PGP, GPRASP1, ZSCAN1, STRN4, UBE2L3, EXOSC6, STX1B, RTTN, VPREB3, ARK2C, N4BP1, CREB3L3, RAB40B, TLK2, FLCN, PRDM15, OR7D2, SORD, MLST8, FRMPD3, B3GALT5, TMLHE, TMEM186, CASKIN1, DUOX2, PNCK, ARVCF, CDH7, TMEM132E, MYCBP2
Column: elife-70779-fig8-data2.xlsx-Raw_enrichment_results-Unnamed_1566
Caption: of the adjusted p-value of each term. See also Figure 8—source data 1 and **Figure 8—source data 2**  Enrichment results of the genes in the consensus module (colored ‘turquoise’)

Genes (129): SPIN2B, YPEL1, CDH3, LRRC37A2, TM6SF2, SPRY3, APP, GLCE, ST8SIA5, MPPE1, GNB5, KCNB1, TBCD, ZNF681, EBP, ZNF830, MATK, CFAP20, GABPB1, CCDC188, TOM1, TFF3, EID2B, NECAB3, CYB561, FKRP, GGNBP2, OSBP2, CALM3, ADAMTS5, ZSWIM9, ACSL4, NBR1, COX11, CDR2, TMEM191C, GSPT2, ZNF668, CTCF, C19orf73, CACNA1A, APC2, TMX3, SYT5, HLF, SHANK3, SCEL, KIAA0753, PCP4, AP3B2, CD99L2, CITED1, RPTOR, SLC2A11, PGP, TAF4B, SMARCA4, SYP, AFG2B, WARS1, CBLN1, TEDC2, GPRASP2, SRP54, VAPA, HAPSTR1, ZNF57, MAP7D2, DDRGK1, VSIG10L, ANKRD24, NEXMIF, HDAC5, MAGEE1, AP3D1, ZNF821, HUNK, CORO6, ZCCHC18, FOSB, SEZ6L, DEDD2, CATSPERG, ATXN7L3, PMM2, ZFY, MAP2K4, DNAAF9, OCRL, MLST8, DNASE1L1, OTUD5, LYSMD4, GRP, AP5S1, RNPS1, RANGRF, ZNF574, B9D1, CBLN2, LOC102724594, SERPIND1, DEF8, TNFRSF11A, NLRC3, GNAZ, CASK, MMP24OS, TANC2, MED9, RNF152, NACC1, PABIR2, ZNF426, HOMER3, PRPS1, LASP1NB, DEGS2, CABYR, NANP, NETO1, ZSCAN18, NUP50, KRT17, AARS1, DUOX2, LRRC36, SMARCA1, UPK1A
Column: elife-70779-fig8-data2.xlsx-Raw_enrichment_results-Unnamed_1567
Caption: of the adjusted p-value of each term. See also Figure 8—source data 1 and **Figure 8—source data 2**  Enrichment results of the genes in the consensus module (colored ‘turquoise’)

Genes (128): ZNF526, LINGO3, HDHD2, TRPC5, ATP6AP1, SHF, IER2, TBC1D25, CNKSR2, PSMD7, GRIN2A, SGSM1, YPEL1, WARS1, ACE, PLK5, CYB561, RNPS1, KRABD4, PGK1, TANGO6, INPP5J, QTGAL, RBM11, RAB3D, PRRG3, MAPK1, NAPG, ZCCHC2, CSNK2A2, MYO5A, ZDHHC15, HS3ST2, SHD, CACNA1F, HEMK2, RADX, PIN1, XKR7, SLC6A4, CILP2, GPR173, KCTD1, AFG3L2, NETO1, LOC122526780, PALM3, PLCXD1, ABCA3, KIF23, SUGP2, USP7, OCRL, RAI1, MMP24, HOMER2, HSD11B2, ZFR2, PGP, HROB, ZXDB, PPP2R1A, ASPHD2, DOK6, ADAMTS5, BAIAP2, TBC1D24, RTN4R, PTGR3, PANK2, HLF, MIS18A, ZNF521, ST3GAL2, SNAP29, RUNDC3A, ATRN, ZNF544, EIF1AX, DMXL2, MAP1LC3A, NPAS1, PPFIA3, HAP1, INSM2, NDEL1, DYRK1B, PROSER3, GRIPAP1, PPP6R1, RTN2, SLC37A1, VSTM2B, ACSL4, TMEM143, SLC30A4, PRDM15, LIG3, WDR25, BCR, RASD2, ZFY, DEDD2, ARHGAP44, DHRS11, DACT3, RTL9, ZNF77, SLX4, GGN, CARMIL2, SMIM10L2B, ARL17A, SLC16A2, GTSE1, SLC47A1, GPRASP3, PRSS8, PLXDC1, HEATR3, TNFRSF11A, UTP14A, ARL4D, ADISSP, BCAS4, MMD, OBI1, CERS3
Column: elife-70779-fig8-data2.xlsx-Raw_enrichment_results-Unnamed_1568
Caption: of the adjusted p-value of each term. See also Figure 8—source data 1 and **Figure 8—source data 2**  Enrichment results of the genes in the consensus module (colored ‘turquoise’)

Genes (130): WDR13, DOK6, RPS6KA6, OPA3, NOG, GSK3A, TRAP1, PPP1R3F, DIRAS1, SLC17A7, TOX3, CCDC120, ASB7, GSS, CTXN2, HPS4, KLHL10, SLC25A14, GABRQ, MYH10, PRPS1, KCTD1, ATCAY, PRSS36, UQCC1, ABCA3, WDR25, CTIF, PVALEF, ELAC2, CDC25B, GNAL, PRKACA, RTL9, GINS3, BEGAIN, DDX3Y, CACNB1, PARD6A, TFF3, FAM171A2, ADISSP, DBNDD1, ZSWIM4, HAS3, SMIM10L2A, MMD, HEMK2, CEP76, CD226, VAC14, PTGR3, ZNRF1, ATP6V0D1, RNPS1, MAPK1, SMPX, NDFIP2, TAFA5, ACE, TIAM1, WDR4, ADCYAP1, UTP14A, DRG1, SCAF1, SLC2A11, ASB16, PBX4, NRIP1, ZNF584, LYSMD2, TM9SF4, TLE6, MPP3, ASMTL, P2RX6, RNF24, ARPP19, RAD51D, TSPYL2, MED31, ZCCHC2, PSMC4, BTBD1, LRRC49, FOXRED2, CDH2, KLHL13, RALGAPA1, UBE2S, ARMC6, GRK3, CDH7, URB1, CCNF, USP31, SYNGR4, PAK3, ARHGAP35, HNRNPL, ATP6V0C, ZNF610, SHFL, NPHS1, TCEAL1, SLC9A7, CCDC47, HAPSTR1, BBC3, C19orf12, ADNP, ARHGEF9, AFG2B, PPM1F, REXO1, NSF, GALR1, ZNF74, GDI1, GID4, MRM1, PLPPR2, FSD1, NF1, ZNF526, ATF7IP2, NEXMIF, AKAP10, CNKSR2
Column: elife-70779-fig8-data2.xlsx-Raw_enrichment_results-Unnamed_1569
Caption: of the adjusted p-value of each term. See also Figure 8—source data 1 and **Figure 8—source data 2**  Enrichment results of the genes in the consensus module (colored ‘turquoise’)

Genes (129): RTL1, CACNG2, PDPK1, MN1, USP27X, ZNF280B, ZNF554, FBXO27, CALB2, CHODL, ADRA1D, CDC25B, TLE5, NSDHL, ICAM5, BEGAIN, SLC30A4, USP22, MAFG, SLC12A1, HS6ST2, RPGRIP1L, TM6SF1, SLC25A14, MPPE1, WNT3, MYZAP, RTTN, MMP24OS, ABCA3, TM2D3, ALG12, DOC2B, KLF16, APOOL, URB1, EIF4ENIF1, ADCY9, TSC22D3, PANK2, TEKT5, TEDC2, ZNF324B, MBTPS2, C20orf203, THAP10, BRMS1L, ACLY, FBXL20, GALR1, CCNE1, CABIN1, PCSK1N, NMRK2, ZFP1, SEH1L, PKNOX1, ASMT, ZNF780B, UBL4A, ELAVL3, MOCS3, GSK3A, TRIM72, PALM3, SCARF2, DGKE, FGD1, TMX3, B4GALT6, RWDD2B, LPIN2, DYM, TMOD2, TMEM191C, DLK1, GH1, CIC, CHTF8, ACACA, CBLN2, HPS4, MPP2, CDH7, CDH2, KCNH6, TMUB2, RCVRN, AMER1, GRIN2D, ADGRL1, MEIS3, LRRC37B, TRPC5, SLITRK1, MEIOC, PGK1, GFOD2, MPND, QPCTL, PAK3, CCNF, SLC9A6, ZNF28, SCAF1, DDX3Y, NOG, DRG2, HS3ST3B1, NDRG4, ZNF41, NPAS1, LRFN3, PRMT1, PHF20, TCP10L, CARMIL2, C17orf100, GRIN2A, SLC37A1, SLC25A42, ZCCHC12, ZNF628, ZNF682, KLHL34, KCNG2, AP2B1, MAGIX, EARS2
Column: elife-70779-fig8-data2.xlsx-Raw_enrichment_results-Unnamed_1570
Caption: of the adjusted p-value of each term. See also Figure 8—source data 1 and **Figure 8—source data 2**  Enrichment results of the genes in the consensus module (colored ‘turquoise’)

Genes (128): CHM, PARD6A, RPRML, NOS2, PGRMC1, NETO1, ADAM11, TSHZ3, DOK6, STS, PRNP, SYNJ1, TEDC2, PVALB, FLYWCH1, SLC1A6, CBLN2, G6PD, ZSCAN2, UPB1, PYDC1, RTL1, ACSL4, PRKACA, RSPH14, STK26, ZNF385C, TVP23A, SYP, ARHGDIG, KPTN, KLHL22, CCDC47, RASL10B, GAREM1, GNA11, SLC66A2, DGKE, RNMT, UTY, DNAJC28, CTXN2, RNF24, ATF7IP2, AKAP1, SYNE4, AR, HSP90AA1, MEIS3, MOV10L1, GOT2, CCNF, THAP11, PAFAH1B3, DUT, NOTUM, DLK1, ZNF653, UBFD1, LIPG, GAS7, ZNF324, SLITRK5, ATXN7L3, PABIR2, UBXN6, AKAIN1, KLHL13, PISD, NEUROD2, KCNG2, DMWD, FGF13, UTP4, PRMT1, SCN4A, ZNF57, PANK2, CSNK1G2, BORCS8, PNMA3, LEO1, PITPNB, ZNF780A, PTCHD1, ELK1, GRIK1, AP2A1, ZGLP1, WDR4, ZNF468, ADAT1, FTO, KCNG1, MMP24, PHLPP2, TBC1D24, AFG3L2, DNMT3B, TADA2A, CORO7, NUDT10, UBE2L3, CCDC106, KCNJ14, ZNF208, ZNF286A, MAGEH1, ALKBH5, OTUD5, RPH3AL, SMPX, ASGR1, MN1, ADAMTS5, LRFN1, NR2E3, ALDH1A2, HTR2C, LSM12, U2AF1, SSTR1, GNAZ, EEF2, APOOL, EPB41L1, RHOT1, RAB9B
Column: elife-70779-fig8-data2.xlsx-Raw_enrichment_results-Unnamed_1571
Caption: of the adjusted p-value of each term. See also Figure 8—source data 1 and **Figure 8—source data 2**  Enrichment results of the genes in the consensus module (colored ‘turquoise’)

Genes (127): ADGRL1, SEMA6B, YPEL1, CYTH2, EDC4, DENND6B, BTBD2, DIAPH2, PKNOX1, NECAB3, ZNF630, GART, CDH8, IFNAR1, SLC23A2, NUDT11, ZNF845, HSP90AA1, USP51, ZCCHC18, EPX, CELF5, ZNF77, CEP76, DCTN5, PRR19, NAPA, NMT1, KREMEN2, IKBKG, LIPC, ZCCHC3, ATP6V0C, EPN1, TIAM1, TEDC2, CLIP3, G6PC3, ZNF519, RTL8C, NKRF, SLC66A2, RRP1B, RNF24, RBFA, TMPRSS6, KCNH4, MAPK6, GFOD2, CLEC16A, KPTN, HEMK2, RAC3, AKAP1, PGAP3, CHM, C17orf75, SGSM1, DLGAP4, XBP1, IL13RA2, DCT, ANKRD27, ZNF839, COPS2, WDR44, VSTM2B, GNAO1, NETO1, GGNBP2, MAP3K10, GNAZ, ADRA1D, TIMM50, TMSB4Y, FDX2, SENP8, PTGR3, LIAT1, RTL1, PJA1, ECSIT, DLG4, HAPLN4, ZBTB7A, KPNB1, VAT1L, DNAJA3, AKAP8, ASXL3, MBTPS2, BCR, LRRC37A3, ZNF821, MIEF2, ATP9A, NLK, UQCC1, RUNDC3A, KCND1, EPB41L3, HS6ST2, NAP1L3, LDOC1, GH1, SCO1, ZNF843, ZNF592, TEKT5, ATF5, PNMA6A, MYPOP, CACNA1F, PGAP6, PAK3, PI4KA, RTTN, DUSP14, SHROOM2, NIP7, SEC23A, TTC19, DUT, MYO5B, PRR14L, TBC1D24, ACOT9
Column: elife-70779-fig8-data2.xlsx-Raw_enrichment_results-Unnamed_1572
Caption: of the adjusted p-value of each term. See also Figure 8—source data 1 and **Figure 8—source data 2**  Enrichment results of the genes in the consensus module (colored ‘turquoise’)

Genes (129): PSMD7, GRK3, CENPV, PDXK, DDX28, PDPK1, PPP1R3F, GPC3, PKMYT1, ZNF473, SNAP29, TBKBP1, DNAJC28, GRIPAP1, AP3D1, U2AF1, ZNF441, FTSJ1, ESCO1, GARIN5A, NDRG3, MSL3, PSMD11, NOL4, ATP6V0A1, ADPRM, TVP23A, CDIP1, SEPTIN6, GALK2, ZNF382, SBF1, WDR44, FAM171A2, ZNF839, ADNP2, PRNP, MSL1, NRSN2, MBD1, RAB11FIP3, PRKCG, BEAN1, RWDD2B, COPS2, DKC1, SEH1L, TSPOAP1, NOVA2, RMI2, TMEM200C, ALPK3, DHRS11, CACNG4, HDAC5, ZFP64, VPS53, PDE4A, TBC1D24, FZR1, BCL2L10, TMED6, HUNK, RORA, PNMA6F, MAPK1, RNF128, NALF2, TMEM35A, ATP6V0C, ADRA1D, TMEM145, CDYL2, TMEM97, AMFR, CHP2, TLE6, GALR1, FAM133A, KREMEN1, NAP1L3, MAGED4B, EPX, SPAG4, SELENOV, PARP6, UBQLN2, CBLN2, CDS2, KDM5D, ZCCHC12, SULT2B1, MAP1LC3A, TDRD12, BCR, TRPC5, SLC1A6, SACK1G, SLC5A3, FGF13, ACBD4, TIPE1, RBFA, PTCHD1, YBX2, PTGR3, TTC9B, HSP90AA1, WIZ, CABIN1, SCN4A, TBC1D3L, RUSF1, TERF2, DEPDC5, SLITRK4, TRAPPC6B, THAP11, ZSCAN5B, DZIP1, DUS1L, EIF2S3, TRAF3, SSTR3, C19orf12, ANKRD24, ZSWIM9, TM6SF2, NAPA
Column: elife-70779-fig8-data2.xlsx-Raw_enrichment_results-Unnamed_1573
Caption: of the adjusted p-value of each term. See also Figure 8—source data 1 and **Figure 8—source data 2**  Enrichment results of the genes in the consensus module (colored ‘turquoise’)

Genes (126): MGRN1, SLC35D4, FAM156A, GEMIN4, FAM133A, TLE5, C2CD4C, ACSL4, EID2B, FAAP24, ATP6V0C, SNN, AFF2, MEGF8, PCDH19, TMEM143, CDKN2D, PTPRM, AP1S2, ADNP2, TFE3, HEXIM1, SPIN3, GALR1, YWHAH, SOCS7, MIS18A, CACNG1, MFSD12, PBX4, PIGQ, HROB, KCNC3, SHD, GGT7, RASL10A, PRNP, PGRMC1, NTRK3, ZNF287, CCNP, TMEM255A, HS6ST3, ZG16B, KRABD5, AMN, ZNF878, TRIB3, PPM1F, TERF2, VMA12, SLC23A2, AKAP8, ZSCAN5A, LRRC4B, FASN, ZNF839, COASY, NEURL4, PDK3, CENPN, ZFP92, SPHK2, DTWD1, FBXO33, KCNG2, RAPGEFL1, B9D1, HTR2C, CDK5R1, NOB1, RNF43, ZMYM3, MAPRE2, USP27X, MAP2K4, ELFN2, MAPK8IP2, ESRP2, PDPK1, HPRT1, TMEM191C, CHGB, GNB5, CMTM1, MRM1, BRCC3, NETO1, JSRP1, RNMT, ZNF541, GATD3, KCNE2, EBP, GLG1, LDOC1, AP1M1, PRKCB, PPP5C, RBM12, ADORA2A, PTPRS, ZNF567, RRP1B, TIMM8A, ZCCHC12, SEZ6L, DOK5, CLDN6, CACNG8, ACOT9, CLEC16A, MEIOC, MRPL10, DSN1, CCNE1, CCT8, NUDT21, LRRC37A3, TRAF3, SKA1, TLN2, DRICH1, TSPOAP1, EDC4, CELF6
Column: elife-70779-fig8-data2.xlsx-Raw_enrichment_results-Unnamed_1574
Caption: of the adjusted p-value of each term. See also Figure 8—source data 1 and **Figure 8—source data 2**  Enrichment results of the genes in the consensus module (colored ‘turquoise’)

Genes (125): DBF4B, SLC27A2, FAM209B, SLC23A2, ZXDB, AIRE, MTMR4, ZNF267, ASPHD2, RMI2, TRAF3, LANCL3, DOP1B, STEEP1, IFNAR1, NOB1, UBE2L3, PIP5K1C, ZG16B, PCDH19, ZNF582, MBOAT7, RAB40C, VPREB3, ATP2B3, TXNDC11, CHGB, PGRMC1, EIF5, BICDL2, NONO, ZNF519, RAB12, SHC2, WIPF2, TSPYL2, PDXP, TSHZ3, PSMD12, NEFH, GARIN5A, PAK3, TPM1, ZSWIM9, MLX, PDK3, AMN, TINCR, ZNF563, BMP2, CALM3, PDXK, CA11, CARM1, HEXIM2, SP6, DDX28, DYRK1B, GSS, PTGR3, URB1, GLYR1, ARHGAP44, FSD1, ZNF14, C1GALT1C1, RFPL2, WDR13, CMIP, UPB1, OGFOD1, CHAF1B, CMTM4, SYT3, FLYWCH1, RNF112, LRFN5, EXOSC6, OXGR1, CNFN, SYNGR4, FOXK2, RGS9, GLA, ASIC2, SLC66A2, LINGO3, EPOP, GLOD4, ACACA, ZNF829, KCNG2, AP1B1, TMEM35A, INO80C, RAB39B, RTL8B, CSNK2A1, DCC, TNK1, GNA11, TMEM185A, SARM1, PDPK1, WIZ, RNF43, NUDT10, CCDC120, MYO5A, ARIH1, RBBP7, CCDC144A, ASB16, DET1, ZNF280B, SHANK3, PHF20, BLCAP, ZNRF1, RMC1, CACNG3, PLD3, GPATCH1, PLA2G15, EPS15L1
Column: elife-70779-fig8-data2.xlsx-Raw_enrichment_results-Unnamed_1575
Caption: of the adjusted p-value of each term. See also Figure 8—source data 1 and **Figure 8—source data 2**  Enrichment results of the genes in the consensus module (colored ‘turquoise’)

Genes (124): ADAM11, SLC47A1, FLYWCH1, SAFB, CABYR, PIP4K2B, RTL5, TSPAN7, MBNL2, YPEL1, CDS2, TMLHE, SGSM1, TMUB2, UNC119, NAGPA, TUBG2, SLC35A2, RALBP1, CA12, STEEP1, KPNA2, CFAP410, CDC6, YIPF2, ELAC2, TJP3, GCAT, SLC7A6, AMN, NEFH, FGD1, DRP2, ZNF682, PSMC4, SLC66A2, ARPP19, SRXN1, SNN, ZFP1, CELF5, NLGN2, MRM3, FUT1, MADCAM1, DCX, PNPO, TMEM132E, TCP10L, ANKRD27, ZKSCAN2, RHBDL1, GATD3, PNCK, WDR88, TRMT6, TMX4, SLC35E1, TP53TG3D, LENG9, NNAT, GABPB1, RAB40B, PHLDB3, TMPRSS9, DHPS, ZC3H7A, FMNL1, GALR1, RSPH14, WDR45, TRMT61A, CACNG5, NUP93, GRIN2D, ZNF213, SIM2, BBS4, FKRP, SHANK1, PLD6, RAB22A, GRIA3, AP1M1, AR, KREMEN2, IGLON5, SYN3, CA7, PPM1E, HIPK4, LBHD2, THOC5, MESP1, CHAF1B, CDH13, EPB41L1, ARMCX1, ESCO1, ACR, ADORA2A, AARS1, ZNF585A, TMEM143, ZG16B, ESRP2, FANCM, HPS4, ZNF667, MPND, DNAJC28, SLC39A6, HSFX1, MBD2, MMP24OS, RTL8C, TADA2A, RBFA, TRMT2B, NKRF, LANCL3, EXOSC6, NHS, GSPT2
Column: elife-70779-fig8-data2.xlsx-Raw_enrichment_results-Unnamed_1576
Caption: of the adjusted p-value of each term. See also Figure 8—source data 1 and **Figure 8—source data 2**  Enrichment results of the genes in the consensus module (colored ‘turquoise’)

Genes (124): RAP2A, CABP7, BMP2, GNG7, MESP2, TMEM35A, VSTM2L, NKRF, MDGA2, ST8SIA3, ATXN7L3, ZFY, RBFOX1, ZNF546, SEPTIN6, MN1, ARL2BP, CCR10, PHOSPHO1, SYNJ1, NECAB2, DUSP14, IL34, SLC35G6, MED26, AARS1, ZNF521, AKAP10, DLGAP4, ZNF575, DYNLT3, PIGS, AIRE, GART, GALR3, VSIG10L, SYNGR4, LARGE1, FLYWCH1, OR1F1, CHGB, KREMEN2, FLCN, RRAD, GNAS, LASP1, TRIM37, SCRT2, CYTH2, VPS35, MAGED4B, VAPA, MAGIX, KLK7, MATK, PLA2G15, IL13RA2, HSD11B1L, TIMM8A, ASMTL, ARMCX3, ARHGAP35, PIM2, ADNP2, GRK3, ZNF875, PLCB1, LBHD2, HCN4, SSTR2, NLRP2, KRT222, CITED1, MMP24, ZNF470, DMXL2, SPTBN4, KCNG2, ZNF430, UPB1, TBCD, TXNDC11, FZR1, EIF5, NIPSNAP1, PKMYT1, WDR24, TIMM22, FGF13, MAP3K14, UBXN6, EPS15L1, MAPK1, ATP6AP2, TULP2, HCN2, TIMM29, SLC35D4, MAGED2, RAI2, SMARCA1, CACNG4, EFTUD2, PRRG3, ZNF830, PRMT7, MOCOS, HS3ST4, COX10, CD99L2, GNAZ, BAG5, FBXW9, TRPM2, ADAT1, PJA1, RSL1D1, LRP3, PDZD4, MYZAP, TDRD12, HERC1, SIM2, HLCS
Column: elife-70779-fig8-data2.xlsx-Raw_enrichment_results-Unnamed_1577
Caption: of the adjusted p-value of each term. See also Figure 8—source data 1 and **Figure 8—source data 2**  Enrichment results of the genes in the consensus module (colored ‘turquoise’)

Genes (124): FAAP24, MFSD12, SMPD3, TAF4B, RBM12, GABRQ, SULT2B1, TTI1, TIMM8A, POLR2A, ACBD4, LASP1NB, PAK5, RUNDC3A, SLX9, CES4A, GLA, MED9, LIG3, ALDH1A2, METTL22, IFNAR1, RDH13, KCNJ14, TOM1, LHB, VAC14, BCR, POLRMT, L1CAM, SLC5A3, TTC3, TNPO2, SLC66A2, GDPD1, SOCS7, LONP1, SEPTIN6, TRMT61A, QTGAL, SLC38A8, MAP3K10, CHIC1, HAS1, SCML2, KREMEN2, ZC3H7A, NEDD4L, EDN3, CLDN6, C2CD4C, PPM1F, YPEL2, SLC35E1, CASK, NALF2, CX3CL1, XRCC1, SEZ6L, SLC7A6, IL34, SMARCA4, LTBP4, USP51, ZFR2, NPAS1, USP22, NDRG3, SGSM1, ZNF714, KLK10, OTUD5, ATP6AP2, KLHL13, CFAP410, KDM8, PPP1R13B, GPI, RMC1, LDOC1, COG1, USP9Y, IPO5, TRMT6, NAPG, HS3ST3B1, ARMCX2, FAM110A, LYSMD2, CCDC157, HLCS, ORC6, FAM156A, THOP1, CACNA1F, FBXL16, NXPH3, CNTNAP1, HAP1, ARSL, FHOD3, NF2, NPTN, ANKRD54, EIF5, DNAAF2, PITPNB, TMX4, SMIM17, GDPGP1, OCRL, ZNF569, TMEM38A, CSNK1G1, ALDOC, VAT1L, ABR, CACNG1, ZNF263, CRHR1, GSPT1, PKMYT1, UPF3B, SEMA6B
Column: elife-70779-fig8-data2.xlsx-Raw_enrichment_results-Unnamed_1578
Caption: of the adjusted p-value of each term. See also Figure 8—source data 1 and **Figure 8—source data 2**  Enrichment results of the genes in the consensus module (colored ‘turquoise’)

Genes (125): MBTPS1, TTC3, ARMCX3, STK24, ZFP90, SENP3, BEX5, RBFA, DDX3Y, KLHDC2, IGLON5, FAM222B, GNG13, RAB37, KCNJ12, GRK3, NMRK2, TRPM2, WDR88, SPHK2, BBC3, CIAPIN1, CRK, UPF3B, RTBDN, MED26, SEC14L4, TIPE1, LSM14B, ZNF774, BAG5, GNAL, CYTH2, ZNF554, ZNF91, TMEM255A, VPREB3, TDRD9, ADARB1, PIP5K1C, CASK, KCNE2, TTC9B, CDYL2, RASD2, PLXDC1, LRRN4, GPR173, DHX40, TMOD2, CDKL5, PPP2R1A, ASPHD2, ANKRD29, DNAJC28, EPB41L1, WDR44, NETO2, ZNF570, SLC16A8, ANKEF1, HEXIM1, VAC14, SPPL2C, ARSF, MLLT1, DSN1, RAD51D, CALB2, SLC32A1, EPS8L1, UBQLN2, PKMYT1, USP27X, BECN1, ZNF280B, SHC2, IRGQ, YPEL2, SIN3B, PDCD2L, TTC19, PDZD4, ZNF835, KRABD4, GSG1L, PSMD12, KLHL10, NUMBL, FAM171A2, PNMA3, PRMT7, ADCYAP1, RORA, PIF1, CLDN6, LIN7B, ARMCX1, SPOP, CELF4, RSL1D1, DNASE1L1, CD276, RSPO4, SPC24, UTP14A, KCND1, SHISA9, RAI1, TIGD7, DLG3, ZNF213, GRP, KCTD1, EPOP, DYRK1A, FGF22, XBP1, ABAT, SLC9A5, CABP7, NEXMIF, TRMT61A, PLCB1, AFF2
Column: elife-70779-fig8-data2.xlsx-Raw_enrichment_results-Unnamed_1579
Caption: of the adjusted p-value of each term. See also Figure 8—source data 1 and **Figure 8—source data 2**  Enrichment results of the genes in the consensus module (colored ‘turquoise’)

Genes (127): RNF152, CHMP1B, SMPD3, LRP3, PNMA6A, KCTD2, POLR2C, TMEM186, SLC43A2, ZXDB, EEF2, LEO1, GSPT1, TSPYL2, CENPV, ITFG1, RSPH14, FXR2, CCNP, CLDN6, CACNA1H, PALM, CCDC157, SHROOM2, SUMO3, TMEM185A, ZNF223, TMEM97, ZNF610, ZNF649, PGK1, SLC25A41, MEIOC, NONO, CDH2, TMEM255A, TOM1L2, RNF113A, KREMEN1, PPP1R12C, BMP2, EGLN2, OR1F1, CDH3, LRRC36, UNC45A, CDK16, TMSB15A, KCNN4, ARK2N, CALB2, FLOT2, DYRK1A, ZNF213, PIP4K2B, DHX40, TLN2, DOP1B, BAG5, TM9SF2, ASPG, TJP3, KAT7, OCEL1, MAPT, TFE3, GDI1, LAMP5, PCBP3, CLTC, SNAP25, CA11, RIT2, ZNF181, C1GALT1C1, SLC2A11, INSYN1, KPNA2, BEX5, BAIAP2L2, CENPN, CLCN5, SEC14L6, MADCAM1, TMEM74B, L1CAM, SLC9A7, UTY, PHLPP2, HSDL1, STK26, MTFMT, ZNF556, ZCCHC12, ACLY, C19orf73, HEXIM2, GART, RAB3D, VCPKMT, MRTFB, TTC39C, ZNF174, ZNF540, HPS4, LPIN2, RS1, PTGES3L, CACNB1, ZNF304, NLE1, ZNF681, ACTR5, DLGAP4, SIN3B, BLCAP, PPP1R13B, RBFOX2, SS18L1, B3GALT5, LMTK3, PTPRS, ARMCX2, ADNP2, FARSA, MEIS3, SBK1
Column: elife-70779-fig8-data2.xlsx-Raw_enrichment_results-Unnamed_1580
Caption: of the adjusted p-value of each term. See also Figure 8—source data 1 and **Figure 8—source data 2**  Enrichment results of the genes in the consensus module (colored ‘turquoise’)

Genes (126): PNMA6F, C2CD4C, EPB41L3, SLC35E4, RUNDC1, CABYR, EFNB3, SYT5, DHRS13, RCCD1, FMNL1, DOK4, TPSB2, PDCD7, PPP1R16B, CLTC, SULT1A2, ARMCX5, SHISA9, MATK, RASL10A, AP2B1, GID4, UBL4A, NUDT10, CHAF1B, SSTR2, HCN2, OR1F1, SYN1, RILP, B4GALT6, DBF4B, RNF215, PPFIA3, HS6ST2, RHOXF1, TDRD9, PPP1R13B, PAK5, ARK2C, ZFP90, HRH3, ARMC7, GNAZ, PLD3, MAGIX, ARL17A, PPP2R1A, COL6A1, BABAM1, PRDM15, PARN, MAPK6, VMA12, SULT2B1, HSD11B2, ARK2N, NHSL2, PLPPR2, MISP, NNAT, CABIN1, ZNF749, USP11, PDHA1, ZBTB7A, PMM2, CDKL1, SLC25A23, FOXRED2, ZNF528, VSTM2B, MN1, ZNF597, GRIA3, ZNF57, TINCR, TPM1, ADAD2, ITGA3, ZNF30, ISM1, TMSB4Y, CALR, PLCB1, HCCS, ZNF285, CA4, CMIP, CYP2A6, PHLPP2, LASP1, DSN1, FUT1, ZNF222, SLC8A2, TMEM179, BEX5, CD99L2, ZNF235, STAC2, TMEM184B, GPRASP1, TNFRSF11A, SLX9, ZNF263, KCNJ6, PCCA, TANGO6, AMER1, OCEL1, GPI, ZNF821, IQSEC2, BICDL2, ZNF385C, PGRMC1, STOML1, PHKB, SLC5A3, MPPE1, ZNF287, SNPH, RPS6KA6, PLPPR3
Column: elife-70779-fig8-data2.xlsx-Raw_enrichment_results-Unnamed_1581
Caption: of the adjusted p-value of each term. See also Figure 8—source data 1 and **Figure 8—source data 2**  Enrichment results of the genes in the consensus module (colored ‘turquoise’)

Genes (125): NPIPA2, PRC1, SHC2, FGD1, SYP, GABRQ, ZFR2, SEZ6, SAFB, TMSB15A, ZNF77, ZNF229, NSF, ZNF610, IFT38, R3HDM4, PTRH2, ZFP92, TULP2, ZNF711, SACK1D, FKBP1A, POLRMT, OSBP2, ZNF534, ARHGAP28, KCNJ4, VSTM2L, ABHD8, HIPK4, TIGD7, NACC1, KATNB1, BCL2L10, ATP6V0D1, UBE2I, UPB1, MEAK7, CA12, GPRASP1, BRSK1, PDK2, RASL10B, MACROD2, ARK2C, COG1, ZNF630, APPBP2, TAF4B, CDH13, PAK5, GPRASP2, SPHK2, JPT1, ELAVL3, USP7, VAT1, PDCD2L, ADARB1, B3GALT5, LONP2, ZNF821, ATL1, HAS3, STEEP1, MSL3, MRTFB, CHD3, SRC, CYP2A7, FBXL20, TMEM255A, CHAF1B, CILP, ANKEF1, ZNF213, SCAF1, ZC4H2, MAGED4B, SEC14L4, ASPG, AFG3L2, PITPNB, SIPA1L3, ZNF285, UNC119, VN1R1, PVALB, SLC37A1, ANKRD24, ST8SIA5, TDRD9, GPC3, CDH3, SH3KBP1, SIM2, ISLR2, CRB3, XBP1, G6PD, RTL5, ASXL3, KPTN, PROSER3, MYO15A, VPREB3, AP1B1, ZNF41, MAP3K14, RPA1, PLXDC1, ADAM11, XIAP, CEP170B, PLD6, PSMD7, GID8, CDH7, NALCN, KCNH4, ZNF263, PLPPR3, C19orf12, FTCD, SULT1A1
Column: elife-70779-fig8-data2.xlsx-Raw_enrichment_results-Unnamed_1582
Caption: of the adjusted p-value of each term. See also Figure 8—source data 1 and **Figure 8—source data 2**  Enrichment results of the genes in the consensus module (colored ‘turquoise’)

Paper: PMC9005191 (part 123 of 167)
